Paper: PMC10979904
Gene lists read by software from the paper's tables and supplementary files (Rummagene). Names were converted to human gene symbols, whatever the organism studied; row order is not kept.

Column: NIHPP2024.03.11.584506v1-supplement-1.pdf-1-Genes
Genes (19): GAPDH, BCL11A, BCL11B, DCX, TBR1, GABRG3, PAX6, POU5F1, SOX2, FOXG1, TUBB3, SYN1, GFAP, HMOX1, SATB2, EOMES, SLC17A7, TTR, MAP2
